Paper: PMC12075369
Gene lists read by software from the paper's tables and supplementary files (Rummagene). Names were converted to human gene symbols, whatever the organism studied; row order is not kept.

Column: fmicb-16-1552603.nxml-TABLE_1-Protein_name
Genes (10): PPARG, CASP3, CXCL8, CTNNB1, EGFR, HSP90AA1, SRC, MMP9, AKT1, ALB

Column: fmicb-16-1552603.nxml-TABLE_2-Protein_name
Genes (5): HSP90AA1, EGFR, PPARG, SRC, AKT1
